Paper: PMC8383732
Gene lists read by software from the paper's tables and supplementary files (Rummagene). Names were converted to human gene symbols, whatever the organism studied; row order is not kept.

Column: fgene-12-671976.nxml--Genes
Caption: advances in SpA epigenetic studies, data are still lacking and further studies are needed. **Table 1**  Genes whose variability is involved in SpondyloarthritisHLA-B27HLA-B27:05:02HLA-B38HLA-B39HLA-B60 (B*4001)HLA-B15HLA-C06:02HLA-C07:01:01MICAIL-1R2IL-1 complex (IL-1A, IL-1B, IL1-RN)IL-12BIL-17AIL-17FIL-23RIL-23AIL-7RTNF-ATBKBP1TNFRSF1A-LTBRERAP1TBX21FBXL19KIF21BCARD9PTGER4IRAK1ANTXR2STAT3CYP2D6ANKHTLR4TLR2TLR9TYK2KIR3DL1ADAM33TNIP1RUNX3EOMESZMIZ1ANO6DMP1HAPLN1
Genes (30): CYP2D6, DMP1, IRAK1, KIF21B, TYK2, IL17F, PTGER4, ANTXR2, TLR9, FBXL19, EOMES, TLR2, CARD9, IL12B, IL23A, HAPLN1, ZMIZ1, STAT3, ERAP1, TBX21, ANKH, TNIP1, KIR3DL1, MICA, ANO6, TBKBP1, ADAM33, RUNX3, TLR4, IL17A
